Paper: PMC7951365
Gene lists read by software from the paper's tables and supplementary files (Rummagene). Names were converted to human gene symbols, whatever the organism studied; row order is not kept.

Column: nihms-1649362.nxml--Drug
Caption: drug. We again evaluated three drug-gene groups starting with drug-gene pairs with CPIC guidelines (**Table 2**)  Drug-gene side effect relationship results. Associations are presented in three groups: drug-gene pairs with CPIC guidelines, pairs with no guidelines but evidence in PharmGKB, and novel associations. Phenotype is the gene phenotype (IM: Intennediate Metabolizer, PM: Poor Metabolizer, RM: Rapid Metabolizer, UM: Ultrarapid Metabolizer, IF: Increased Function, PF: Poor Function). Odds ratio is the odds ratio relative to nonnal metabolizer or nonnal function allelescitalopramSLCO1B1CYP2C19CYP2D6CYP2C9diazepamCYP2B6
Genes (5): CYP2B6, CYP2C19, CYP2C9, CYP2D6, SLCO1B1
